Gene lists read by software from the paper's tables and supplementary files (Rummagene). Names were converted to human gene symbols, whatever the organism studied; row order is not kept.

Genes (7): ABCB8 FTH1 MCU SLC11A2 SLC25A37 SLC40A1 WNT2
Column: fcell-09-799499.nxml--Molecule
Caption: of cardiomyocyte IRI, including HIF and FTH signaling pathways and mitochondrial iron protein–regulated pathway (**Table 1**)  Mediators of iron metabolism in MIRI-associated diseasesHIFFTHMFRNMCUABCB8IRPIREFPNFtMtDMT-1

Paper: PMC8675329
